Paper: PMC9652899
Source: Rummagene, which extracts columns of genes from supplementary tables. Genes are given as human symbols even where the study used another organism, and not in the table's order.

Column: 12935_2022_2757_MOESM4_ESM.docx-0-SWI_SNF_member
Caption: synthetic lethal pairs and effective inhibitors in SWI/SNF-deficient cancers are summarized in Additional file **4**  Additional file 4: Table S1. Synthetic lethal interactive pairs and chemical inhibitors involving SWI/SNF members
Genes (5): SMARCB1, PBRM1, SMARCA4, ARID2, ARID1A

Column: 12935_2022_2757_MOESM4_ESM.docx-0-synthetic_lethal_partner
Genes (12): PARP1, HDAC6, CCND1, EZH2, GLI1, PTEN, BRD2, UBE2C, KDM6A, AURKA, ATR, CCNE1
